Source: Rummagene, which extracts columns of genes from supplementary tables. Genes are given as human symbols even where the study used another organism, and not in the table's order.

Genes (12): AKR7A3, CTBS, FBXO31, GCSH, HLA-B, HSP90AB1, HSPE1, LACTB2, NAIP, PMS2, RMND5A, SERF1A
Column: onc201572x5.xls-Sheet1-Supplementary_Table_2_-_List_of_in-frame_gene_fusions
Caption: Click here for additional data file

Genes (12): AKR7A2, ANAPC1, C16orf46, GNG5, HLA-C, HSP90AA1, MOB4, NCOA2, OCLN, PLCB1, POLR2J3, SMN1
Column: onc201572x5.xls-Sheet1-Unnamed_1
Caption: Click here for additional data file

Paper: PMC4717154
